Source: Rummagene, which extracts columns of genes from supplementary tables. Genes are given as human symbols even where the study used another organism, and not in the table's order.

Genes (65): ABCA1, ABCA7, ABI3, ACE, ADAM10, ADAM17, ADAMTS1, ADAMTS4, AGRN, APC, APOE, APP, BIN1, BLNK, CASS4, CD2AP, CD33, CLNK, CLU, CR1, CTSB, CTSH, ECHDC3, EPHA1, FERMT2, FHL2, HAVCR2, HBEGF, IGF1R, IKZF1, IL17RD, IL34, INPP5D, KAT8, LILRB2, MAF, MEF2C, MME, PICALM, PILRA, PLCG2, PRKD3, PSEN1, PSEN2, PTK2B, RASGEF1C, RBCK1, RHOH, RORA, SCARB2, SCIMP, SEC61G, SHARPIN, SORL1, SORT1, SPI1, SPPL2A, SPRED2, TMEM106B, TNIP1, TPCN1, TREM2, TSPAN14, TSPOAP1, ZNF423
Column: 13073_2023_Article_1155.nxml--Gene
Caption: fully or highly penetrant mutations causing familial AD (in the AD risk genes, APP, PSEN**1**)  Genome-wide significant AD-associated genes with potential roles in innate and adaptive immunityADAMTS4AGRNCR1PSEN2SORT1ADAM17BIN1FHL2INPP5DSPRED2PRKD3IL17RDMMECLNKRHOHSCARB2APCHAVCR2HBEGFMEF2CPFDN1/HBEGFRASGEF1CTNIP1CD2APHLA-DRB5/HLA-DRB1TREM2EPHA1IKZF1PILRASEC61GTMEM106BCLUCTSBPTK2BSHARPINABCA1BLNKECHDC3TSPAN14MS4APICALMSORL1SPI1TPCN1FERMT2IGHG1PSEN1ADAM10CTSHIGF1RRORASPPL2AIL34KAT8MAFPLCG2ZNF423ABI3ACESCIMPTSPOAP1ABCA7APOECD33LILRB2RBCK1CASS4ADAMTS1APP

Paper: PMC9878767
